Gene lists read by software from the paper's tables and supplementary files (Rummagene). Names were converted to human gene symbols, whatever the organism studied; row order is not kept.

Genes (9): ANXA2, BMP15, CCNB1, CKS2, GAPDH, MSX1, PTTG1, RPL24, S100A10
Column: 1471-213X-7-90.nxml--Gene_name

Paper: PMC1976425
